Paper: PMC8367414
Gene lists read by software from the paper's tables and supplementary files (Rummagene). Names were converted to human gene symbols, whatever the organism studied; row order is not kept.

Column: jast-63-4-854-suppl1.xlsx-S_Table_1_target_hsa-196-Unnamed_2
Caption: Supplementary Tables
Genes (369): A2ML1, AAK1, ABCB9, ABI2, ABL1, ACAD8, ACER2, ADGRE2, ALDH1L2, ANAPC7, AQP4, ARFGEF1, ARHGAP28, ARHGEF38, ATP5MG, ATP8B4, ATRNL1, AUH, BACH1, BCAT1, BCDIN3D, BCL11A, BEND4, BRAP, C6orf120, C9orf72, CACNA2D1, CACNB4, CADM2, CALM1, CASK, CBFA2T3, CCDC47, CCL23, CCM2L, CCNJ, CD24, CDC34, CDKN1B, CDYL, CEP350, CFAP44, CFLAR, CLIP1, COL14A1, COL15A1, COL1A2, COL3A1, COL8A2, COLEC11, CPA3, CPD, CPEB3, CPM, CREBL2, CTPS1, DAZ1, DAZ2, DAZ3, DAZ4, DCAF15, DCDC2, DCP2, DDHD1, DDX19A, DDX19B, DENND6A, DFFA, DICER1, DIP2A, DIPK1C, DNAJC10, DNM3, DOC2A, DYNC2LI1, EEA1, EEF2K, EEIG2, EFCAB5, ELAVL4, ELF4, ELMOD2, ENPP1, EPHA3, EPHA7, ERG, ERI2, EXOC8, EYA3, FAM13C, FAS, FCRL4, FGD6, FNIP1, FOXA1, FRMD4B, FZD3, GABRA2, GALC, GALNT7, GAN, GAS7, GATA6, GDNF, GDPD4, GGA3, GGCX, GLTP, GPATCH2L, GPCPD1, GPR156, GPRASP1, GRIK1, GRPEL2, GTF2A1, GYG2, HABP4, HAND1, HDX, HIP1, HMGA1, HMGA2, HMGB1, HOOK1, HOXA5, HOXA7, HOXA9, HOXB6, HOXB7, HOXC8, HP1BP3, IBSP, IFT56, IGDCC4, IGF2BP1, IGF2BP3, IL22RA2, ING5, INO80D, IQCH, ITPRIPL2, JAZF1, KATNBL1, KCNC2, KCNJ2, KCNQ5, KCTD21, KDM5A, KLHL23, KLHL4, KRTAP24-1, LAMA4, LARP4, LCOR, LDOC1, LGALS8, LHFPL2, LIN28A, LIN28B, LIX1L, LONP2, LRIG2, LRIG3, LRP1B, LRP4, LRRTM3, LSG1, LTN1, MAP3K1, MAP3K21, MAP4K3, MAPK8, MARS2, MCM9, MECP2, MGAT4A, MIEF1, MITF, MRC1, MRPL19, MRS2, MSI2, MTRES1, NAP1L1, NAV2, NDUFB6, NEDD4L, NEMP1, NKAPD1, NME9, NOSTRIN, NR2C2, NR6A1, NRAS, NRXN1, NTN4, NXPE3, ODF2L, OPA1, OPA3, OPCML, OR7D2, ORMDL1, OSMR, OTX1, P2RY1, PACRGL, PALD1, PANK2, PAPOLG, PAPPA, PARD6B, PARP8, PBX1, PBX3, PCDH19, PDGFRA, PGAP1, PHC3, PHF20, PHF8, PHOSPHO2-KLHL23, PLD1, PLIN2, PLN, PLPP6, PLPPR5, POLR3D, PPP1R12B, PPP1R15B, PPP1R16B, PPT2, PRELID2, PRICKLE1, PRKG1, PRLR, PRR23A, PRSS12, PRTG, PSMB2, PSMD11, PTBP2, PTGER3, PTGR1, PTK2, PTPRG, PUM2, PYGO1, QTMAN, RAB29, RALGPS1, RAP1A, RASGRP1, RASSF3, RAVER2, RBBP4, RBM12B, RBM26, RBM8A, RBPJ, RCC2, RDH10, RDH11, RDX, REPIN1, RET, RFC3, RGL2, RGS6, RICTOR, RIMOC1, RIPOR2, RLIM, RNF10, RNF180, RNMT, RPP25L, RPS27A, RSPO2, RTL8A, SALL3, SCCPDH, SCRT1, SEMA3A, SENP1, SERP1, SFMBT1, SFT2D3, SIRT5, SLC25A35, SLC25A5, SLC2A12, SLC31A1, SLC35F4, SLC49A4, SLC9A2, SLC9A6, SLC9B2, SMAD6, SMARCAD1, SMARCC1, SMC3, SMCR8, SNX16, SNX17, SNX24, SNX4, SOCS4, SORCS1, SOX11, SOX12, SPRED1, SRRT, ST6GALNAC5, STMP1, STOX2, SULT2A1, SUOX, SYNCRIP, TAFA5, TBPL1, TEAD3, TGFB1I1, TGFBR3, TKTL2, TMEM121B, TMEM143, TMEM87A, TMOD2, TMX1, TOX3, TRERF1, TRHDE, TRMT10A, TRMT1L, TRPC3, TRPM3, TSPAN12, TSPAN18, TSTD3P, TYW5, UHRF2, USP15, USP25, USP48, VAX1, VCF1, VSNL1, WASL, WDR37, WNK3, XAF1, XCL1, YOD1, YY1, ZBTB10, ZBTB26, ZBTB39, ZDHHC21, ZMYND11, ZNF268, ZNF281, ZNF354A, ZNF385B, ZNF473, ZNF507, ZNF516, ZNF710, ZNF850
